Paper: PMC12683482
Gene lists read by software from the paper's tables and supplementary files (Rummagene). Names were converted to human gene symbols, whatever the organism studied; row order is not kept.

Column: tlcr-14-11-5137.nxml-Table_3-Driver_gene
Genes (6): ALK BRAF EGFR MET RET ROS1
